Paper: PMC6458165
Source: Rummagene, which extracts columns of genes from supplementary tables. Genes are given as human symbols even where the study used another organism, and not in the table's order.

Column: 41598_2019_Article_42205.nxml--Gene_Symbol
Caption: 0.24. A comparison of the microarray data with RT-PCR results is shown in Table **7**  Validation of microarray data with real-time PCRFold ChangeGOS2AREGHBEGFCAMPLTFVNN2TRGV3
Genes (5): HBEGF, CAMP, AREG, LTF, VNN2
